Source: Rummagene, which extracts columns of genes from supplementary tables. Genes are given as human symbols even where the study used another organism, and not in the table's order.

Genes (37): UCHL1, WDR48, ENTPD1, VPS37A, MAG, FARS2, MARS1, RAB3GAP2, KIF1C, PGAP1, AP4B1, REEP2, SLC33A1, CYP2U1, GBA2, ARSI, ZFR, IBA57, AP4E1, GJC2, AMPD2, DDHD2, CAPN1, FLRT1, AP5Z1, ARL6IP1, TFG, AP4S1, UBAP1, NT5C2, MTRFR, AP4M1, CPT1C, USP8, ERLIN1, ATP13A2, C19orf12
Column: brainsci-11-00403.nxml--Unnamed_3
Caption: genome. HSP clinical classifications are designated “SPG1-80”, with many of the causative genes identified (**Table 1**)  Clinical SPG classifications and HSP genesHSPClassificationSPG41SPG42SPG43SPG44SPG45SPG46SPG47SPG48SPG49SPG50SPG51SPG52SPG53SPG54SPG55SPG56SPG57SPG58SPG59SPG60SPG61SPG62SPG63SPG64SPG65SPG66SPG67SPG68SPG69SPG70SPG71SPG72SPG73SPG74SPG75SPG76SPG77SPG78SPG79SPG80

Paper: PMC8004882
